Paper: PMC11916984
Source: Rummagene, which extracts columns of genes from supplementary tables. Genes are given as human symbols even where the study used another organism, and not in the table's order.

Column: 12864_2025_11407_MOESM1_ESM.docx-3-Shared_features
Genes (7): IRF1 IFNG SECTM1 NLRP6 MXD1 FCAR IRF8

Column: 12864_2025_11407_MOESM1_ESM.docx-3-HGNC_symbols_of_shared_features
Genes (10): IRF1 NLRP6 BRDT IFNG SECTM1 FCAR PKD1L2 MXD1 ABLIM1 IRF8

Column: 12864_2025_11407_MOESM2_ESM.xlsx-n3_features_all_factors-symbol
Genes (1835): DCLK1 ITGB1 SUPT3H SECTM1 LGR6 CCNY NRCAM AK4 RASGEF1B UBE2G2 MACROD2 OXTR HLA-C PRRC2B SAR1B IL1RAP GPM6B TRIM2 PSD3 EPB41L5 PGGT1B RARB BRWD1 IL11RA ZSCAN20 GNA15 ACTR3C AREG NPAS3 NUP160 ARHGEF28 OOSP2 SH3TC1 DMPK C1QTNF3 BRAT1 DGKG HOXA5 ABHD15 PRSS54 PRR7 PUS3 CTXN2 CFAP418 PDE1C BRIP1 SPAG6 SAP30L ZCCHC7 RASGRF2 TRIM42 SACK1B STRA8 SYNPO2 ANXA3 NSMCE3 ERC1 B3GNT7 IGF2BP3 CACNA1I NAB1 ARMH4 KCTD16 SVIL CSTPP1 OVGP1 TRIB1 PIKFYVE PDE4A RALGAPA2 MTHFD1L ZNF407 TCAF2 ABRACL SLC71A1 AMBN ITGA2 PPP1R10 FBN2 NMUR1 DHFR PLXDC2 EYS TGFBR3 OTUD7B LRRC8B PCDHB7 EDAR OR5T2 PRPS1L1 RASA1 MRPS10 SPEG OTUD6B OR7D2 USP15 ZYG11B MECOM CCDC169 SLC4A7 TNFRSF25 BIVM BTBD3 ANKMY1 PPFIA2 PCLO LIMCH1 TUBB2B RAB39B UNC5D IL17D CNIH4 FBXO9 PLCG1 ACP5 SLC4A10 ZDHHC20 RAB3C KLHL24 EIF4ENIF1 PACRG EIF4E EXD2 COL3A1 NTM LGR4 RTTN SCML4 CCDC112 FOXL2 FCRL3 FBXL22 SELENOW FRRS1 CNTNAP4 OR9Q2 APBB2 SLC1A7 DISC1 IRF8 ANKRD45 KCNT2 MCTP1 TMEM131L ORMDL1 GCNT7 SBSPON PDCD4 ADAM23 BLOC1S1 MYO5C BMERB1 NAP1L2 CD47 ZCWPW2 TPD52 LHX5 INPP4B ANLN TMEM65 PSG8 BANP GON4L OR5M11 IL18RAP ATF6 TRIO ADAMTS18 WWTR1 PTPRC GIMAP1 AHRR RTL6 SAMD12 CAMK4 ZNF831 STPG2 HFM1 OLFML3 GALNT17 MAP2K6 UQCR11 RIMBP2 TNFSF14 RBFOX1 POLB CERS3 PCDHGB6 NECTIN3 PCDHGB2 SLA FOXP3 TRPV3 TMPRSS11B GALR1 TENM4 RAPGEF1 LYRM2 GLRX3 RGMB NCOR1 LIPM PCDHGA3 PCDHGB4 EBI3 GPHN DNAH6 CALU TNRC6C CYB5R4 PKN2 CD8A ATAD2B TMEM131 CAMTA1 LHFPL6 KIF5C TCAF1 RNF217 UGT1A10 RIN1 KRT72 KCNH8 PPIP5K1 RASSF2 GFOD2 REG3G SLN ARHGAP42 MBIP LRP6 NUDT12 TMEM114 ITPR2 JAKMIP1 SLC13A5 FAM124A SYT14 ZNF84 WT1 SLC9D1 HOXA3 SOWAHB D2HGDH SVEP1 OPALIN FCAR KIF6 ADGRG1 MACC1 TDRP GPC5 LST1 YTHDC1 CASS4 LUM NEDD4 PPARA TMEM209 C1orf216 PALD1 MATCAP2 OR5D18 MANEA HIPK3 CTIF SLC25A32 ITPRID1 SLC11A1 PAWR PLEKHS1 RPH3AL CDIN1 B3GNT2 ATAD1 BCCIP KBTBD12 NKAIN2 SDK1 LEF1 PDE3A PEDS1-UBE2V1 CYB5R1 CDC42BPB CTSV CAB39L INSIG1 SCOC TEX9 PCDHGB1 PPP2R2B SERPINB9 DRC11 PSAP ZNF536 RAB28 NCALD GFI1 PTPRCAP PROZ CAP2 SCHIP1 PLEC DOCK1 PRKD3 LHFPL4 FSD1L PAM CDKN2C HIVEP3 PDCD6IP EPHX2 EPHA3 ADAP1 SCGB2A1 HOXB5 PPP1R12A LAMC1 BCKDHA CCDC60 ITPR1 METAP1D SEL1L2 ACOXL REEP1 ANGPTL5 GNAO1 IL24 GSG1L OCA2 CDC50B MXD1 SLC46A3 GDF2 ALPK1 RNF11 WAPL PRDM1 POLN STAU2 KCTD1 PCDHGA10 AMTN SNED1 PDE4D PID1 ANXA2R PARD3 NAE1 CHORDC1 STAT4 SERPING1 LAMA1 ATP8A1 BCAR3 NFIA NPHP3 SLAIN2 LRP4 RNF144A PTPRN2 PCID2 RGS12 EPS8 PHC2 GPR171 F5 CST7 ERICH1 SPINK1 FAM135B GCNT4 NEO1 HLA-DRA AHDC1 KLK7 FUT8 PARP2 SRD5A2 BTAF1 RABGAP1L C1orf21 CLASP2 OR52A1 HEPACAM MAP4 ARHGAP24 ZCCHC14 RAP1A DOCK6 SYTL2 DGKA KCNA2 PLCZ1 RBFOX3 BRCA1 ADAM10 IGSF9B ZNF565 PPM1H SFI1 EGLN3 RAB11FIP4 NCOR2 PRKCQ ADAMTS8 GNG2 GZMH HMGN1 GPR75-ASB3 GATA3 TMC6 DNAH14 STRN3 BMPER ARFIP1 KLHL7 TMX3 KRTAP13-2 FAM194C SCFD1 TRAT1 LPGAT1 MYOM1 TBC1D15 FTCDNL1 CLDN18 WDR19 SPEF2 GBP1 KLRC3 SHPRH TBC1D1 JAML AIM2 CTLA4 OS9 FOLR3 ABCA10 OTUD7A IRAK4 CCSER2 TBC1D19 CCR7 VN1R4 IL1B MTMR2 WNT7B TLN2 FAM13A RNPC3 NET1 GPRASP1 ABCC1 GRIK2 KCNU1 GUCY1A1 CACNA2D2 GAPVD1 TOX2 DHRS7 SAMD3 TTN SLC38A7 GRM3 CD28 LRRC70 FREM1 KLRC4-KLRK1 PPARGC1A BATF FAS SSB IKZF2 MXRA8 FIP1L1 LRRC1 EDN3 DDC PGCKA1 PDGFD SGO2 ENGASE RBM6 CHLSN VIPR1 PHTF1 PCNT SLCO6A1 ABLIM2 C8orf74 MR1 NHSL1 FPR3 SLC7A6 PCDHGA9 GUCY1A2 PGAP1 ABLIM1 OR6C4 H1-0 FSHR ATL1 DLL1 CPLANE2 ITGA7 TC2N RHOBTB1 EPDR1 PCDHGC3 PATJ DPPA3 PMAIP1 ICOS SLC27A2 C7orf33 BICDL1 MOCS1 NDUFAF5 CCM2L ARHGEF10 INSIG2 GNA11 FRAS1 GAB2 DOP1B LRRCC1 ATXN1 DUSP11 GRXCR1 JMJD1C ERI2 XRCC6 SHANK2 GBP5 GLRA1 KDR PPIL6 RERE LAX1 ZAP70 SYN3 MYO6 PALLD NGLY1 ENTPD5 PARVA KLRD1 RGS1 TNK1 TESPA1 SPTBN1 SAMD4A AHNAK DPP10 SIGLEC11 CEP135 CIROZ OPA1 ARFGEF1 TP53BP2 TPRG1L ZNF566 ZNF180 CPM PRMT3 CNIH3 LRFN5 NDRG1 PCP2 ZZZ3 OSBPL9 SLC35B3 CLTC PITPNC1 TOP6BL CASP9 BLK U2SURP OR8A1 PRICKLE2 C2CD2 NIPA2 INAVA KIF4B NSG1 TMTC2 TMEM87B GDF6 MAP4K3 SCAPER CNOT7 PAX9 MARK3 KBTBD11 CNTLN MCF2L2 PAN3 IMMP1L LYRM4 CAPN13 PCBP4 CSMD3 SIPA1L1 TFRC APOL4 NEK10 GRAP2 FAM228A RAD51B TMEM100 VSX2 ATP6V0A1 TSHZ2 ACSL6 RAPGEF6 KCTD7 CDC42EP4 AFF3 TXNIP ST3GAL4 PRKAR1B SUGCT SEMA3E ZNF610 NFATC3 PRF1 RNF113B NLRC5 CMBL TRAF6 N4BP2L2 TMEM163 VNN1 GPM6A KIF11 CBLN1 ARSK PDGFC PCDHGA2 SPECC1 SUSD3 MPP4 IGFBP7 ETS1 SLC22A17 SBK1 TOMM22 CRTAM TRIM23 COP1 RIMS2 SEMA6D HTR6 TMEM170B PTAR1 OPTN ITFG1 TCF7L2 ECD ATP1A3 SKIC3 PLB1 TRIQK PIWIL3 HSPA4 ZNF460 GOSR1 NSUN6 PPP1R16B SMIM31 DAPK2 KLF5 OR10A5 NCOA1 KIF26B VSIG1 PTPN12 STXBP6 FAT4 AHR ATG10 PKD1L2 STK32B KLHL3 FAM209A FBXO38 CCL5 NHLRC3 GUCA1C ZNF233 SSBP3 ALG1 DSCAML1 DCD HSPA12B BSPH1 TAS2R1 NFKBID POMP CCL28 ANO4 ARHGEF3 NR5A1 SKIL HOPX FER NECTIN4 QTMAN NLK MRTFA HPCAL4 CSGALNACT1 GREM2 KIAA1549 PTPN22 TIMD4 ANO6 ULK4 LRP1B ZNF234 EEFSEC ACSM3 PPARD LAMP3 FRMD4A IPMK MYO7B COLQ PPP1CB ZBBX PCDH15 LDB2 PLEKHM3 HCST RGS14 ATP1A1 PCDHGA7 ACSM5 ADRA2B CACNA1C ZNF555 RREB1 DIPK2A LRRK1 CDH5 CAMK2N1 RORA KRTAP26-1 SEPTIN11 SYNE3 RPL23 HMGA2 APBA2 ESR1 POLR3E TFB1M NPAS2 UBXN8 CD96 MTURN CMTM7 CNOT10 AIRE PRMT7 MALSU1 PRKG2 VGLL4 XRN2 NCAPH FOXP1 SHLD3 SLC38A1 MELK PTGS2 MSH3 CAMK1D TPH1 VAV2 ZNF221 FHIT ARHGEF18 CDH13 SEPHS2 GABBR1 YWHAQ ZZEF1 IRF1 XYLT1 FAM220A DYRK1A AMBRA1 ZC3H12C KIF5B SKA2 RBMS1 MAP3K2 UBE2H ALOX15B PHACTR1 MCF2L MTUS1 DNAAF1 ANKRD26 CNTN3 C5AR1 INAFM1 SLC8A1 OR2M3 BTD ZC2HC1A PHLDB2 RNF125 FSCB NTPCR ALG8 SPAG9 DRAM1 WARS1 LBH NNT STXBP2 RCHY1 ARL15 TENM1 FOXL2NB HS2ST1 GNPNAT1 RNF7 LYZL1 EPHB2 SPTA1 COX7B2 KANSL1 CSF3 ITPRIPL1 ASTN2 SLC2A11 GZMB BTN3A2 AP2B1 TRABD2A FGFR2 LILRA1 SYN2 UBAC1 FYB1 NOVA1 IGSF10 CDC42BPA OPRM1 ANAPC1 ODR4 MDM4 TIGIT RPS6KA2 SLC38A9 TAF9 PXK FAM107B CACNB4 PLAC8 THEMIS MLLT3 PCDHGA11 SKAP1 HIP1R SRP9 TNFSF8 IKZF1 ERICH6B MOK SRGAP3 RAMP3 PCDHGA6 MYO16 OXSM GMDS ANKRD22 ENPP3 PTER IRX1 CD3G TMEM237 SLC15A5 B3GAT1 GLB1L EFCAB6 UBAC2 KCNK12 DOCK10 RBM24 HNRNPH1 SLC2A13 SPINK7 FAM241A ASIC2 GJC2 MAEL TGM2 OR8H1 PLA2G4A ADAM32 MTOR FYCO1 SH3RF1 SYNCRIP OSCP1 SLC5A3 DMAC1 EGFLAM BMP5 FAM47E MALRD1 TK2 HABP2 PRPSAP2 KLF12 DLC1 RUNX3 DLG1 CSMD1 CACNA1H ITGA3 ERC2 CD3E INSYN1 BLTP1 DCLK2 CD40LG LRRC3B MIER2 BEND4 ESCO2 NCKAP5 NUAK1 OR6K2 MMUT SMARCA2 SBF2 CD2 CACNB2 CD151 WDR17 MANBAL DOCK3 SMOX OR5L2 TSPYL6 COX17 RPN2 CD3D DNAH11 SCAF11 INSL6 HCN4 ENOSF1 POLR2C SCLT1 PEF1 CUX2 LCORL USP28 CTR9 BATF3 STX18 PCNX4 DET1 FBLN7 FMO2 CTRC MIPOL1 RBM46 NR1H3 WNT2B SLITRK1 ART4 SH3D19 FAM149B1 SLC35A1 TIFA RIPOR2 DROSHA GPR55 TPRG1 CD164 TMEM135 CREB5 ABCC5 NRP2 PCCA NUP98 NEBL RHOH TRIM9 SACM1L C7orf57 IL17F TRAPPC11 PPP1R2 NDUFV2 FMNL2 PRDM9 HEATR5B COX19 SYT10 FAM171A1 FMNL3 LARP7 HPCAL1 HOXA7 FRMPD1 NABP1 OR6C70 VCL ABCA3 KLRG2 SLFN12L PLEKHG7 MCMDC2 NAA11 CACNA1D PXDN NOTCH4 PRRT2 VPS13A MSLN TXN MAP2 TADA2A CYYR1 CLNK CCL20 METTL4 HYKK MRPL18 VSNL1 ACVR1C MRTFB PXDC1 MFAP3 NAV2 PHYHIP FANCD2 PGRMC2 TMEM87A DKK3 IGLON5 ABCC3 TMEM272 FRMD5 GNB5 PLEKHB1 LNPEP CLASP1 ZSCAN5C B3GAT2 HPSE2 CLPB LUC7L2 OR1E1 SOX5 PDE1A KMT2E COL4A1 PTK2 NIPAL2 KLHDC4 ST8SIA1 ORC5 IL7R RNASE2 MYOM2 MICU2 SRC RPA3 NF1 NR2C1 AQP9 RGPD4 PPP4R3B DENND2D KANSL1L NCKAP1L PRSS23 SYNE2 RAD21L1 LSAMP TCF7 OR6A2 VAMP5 THAP4 F2R KIF13B KCNK2 MAP2K1 KCNIP1 CCDC178 LRRN3 MTAP BEND7 CAPN2 ZNF627 CD6 ITK IRAG2 OCLN KCNMB4 GRK3 LGI4 AREL1 PHF11 ISM1 SH3RF2 RPL37 PPP6R3 CCND1 TAAR5 TECTB FGFBP2 ASB17 DUSP26 CCDC18 C17orf75 DBT NCK2 TCP1 KIAA0408 R3HDM1 KLRC1 SUB1 BCL11B CDKL4 TMCC1 PCED1B MS4A6A CBFA2T2 CCDC7 SASH1 KCNJ3 USP44 DDX59 THUMPD3 TACC1 TNFSF12-TNFSF13 PCDHGA1 ZFAND3 CD7 CCDC158 RPTOR COL5A3 ESR2 TIAM1 HMX1 LHFPL3 SNPH PYGO1 CCNB1IP1 ASAH2B PSG3 SNTG1 RSAD2 NELL2 MYBL1 PIK3R4 DIS3L2 SFMBT1 NEDD9 WIF1 CAMK2D GJA10 PDZD2 STAMBPL1 CXXC5 TAFA2 TMEM50B PDZRN4 MED20 NRDC BRINP3 CAND1 FANCD2OS LRATD2 GRIN2B TXLNB RAG2 HOXB3 CD53 PALM2AKAP2 PRLR TSN SLC6A15 EPB41L4A NLRC3 FMC1-LUC7L2 MIOS CYBRD1 KIFBP TBC1D32 MEIS2 ISLR KCNB2 FAM47E-STBD1 SOCS2 AUTS2 RNF157 KLRK1 ITGA9 MICAL3 CORO2B WSCD1 NRIP1 OSTN MCHR2 PRPF39 NRG1 RMDN2 EPM2A ZDHHC14 LIX1 PRKN HEBP2 CPED1 CDH18 ITGAE SRGAP2 NRSN1 LMO2 G0S2 RUNX1T1 TXK PGBD5 C2orf69 RILP OMA1 EFR3A PNLIPRP3 SV2B ALPK2 OR11H6 CNOT2 RUBCN NSMAF WDR86 ATXN10 RAB27B RALBP1 ZNF177 GPR75 EPB41L3 KRT24 FYN UGT1A8 LRCH3 ETFBKMT TAPT1 CCDC91 CCDC182 FOXN2 TINAG ARHGEF37 SLU7 PCDHGB3 CIMAP1B NKAPL NKX2-1 ZNF235 IPCEF1 HOXC4 CPA6 CCP110 PLS1 FRMPD3 HSD17B12 CLEC18A RNF126 CORO1B PRKAG1 XRCC2 SPMAP2L TBC1D14 FCN1 ITGA1 XPO5 RHOD KLRC4 EFCAB13 TNFSF13 ZNF540 COBLL1 RAP1GDS1 CMC1 NIBAN3 AMZ1 SPDYA DEPDC4 GBP2 HAS1 ANK3 ZBED2 ARHGAP12 ZNF277 CNTNAP5 MUC16 USP7 KCNG2 CMTM2 PRKG1 CLRN1 ABCA1 ATP6V1C1 PAPPA2 SGCZ SIAH3 AFTPH NOC2L NME3 DTNB KLHL2 TNFRSF11A DDX43 HEATR5A ZBTB38 ANKS1B SH2D1A IFNGR2 LUZP2 DSCAM GPR174 LDLRAD4 BCL6 ZPBP PCDH1 HOXA4 P2RX4 NRXN1 ELANE TREM1 ADAMTS3 KIF1B ATP8A2 CDHR3 CPT1C TMIGD1 MAST4 GPR35 CXCR6 CCDC88A CTDP1 AKAP9 SNX14 CADM2 NOL10 CUL1 MAN1A2 GPSM1 HAPLN3 TPK1 MAPKAP1 CFAP206 IQCJ-SCHIP1 CCKAR TYW5 CD247 BTN2A2 POSTN SLC15A4 ZNF404 FLRT2 CXCL13 CLMP KTN1 TIAM2 FNDC3B TFPI DLX6 NLRP3 NUP155 SAPCD2 ZFP36L1 PLA2G3 UHRF2 RFLNA HCN1 FAM169A ARSB ANKH EP400 MAP10 MICAL1 RSF1 CD8B SF1 PCDH9 PCDHGB5 SPATA22 SF3B1 FAM181B ISLR2 ADGRG5 POM121L12 HIKESHI COLEC12 MSI2 ITGB2 STXBP5 AXIN2 TOP2B SIK3 FPR2 DOCK7 ZNF827 CRHBP EMX1 BLM CPNE7 LRRC69 KIAA0040 POU5F1B TMEM217 CNTRL ABCA13 AFAP1 TRIML1 GIMAP7 PPP1R21 CRPPA LIMA1 LNX1 NUDT16L1 SGPL1 PTPN4 RGL1 RHPN2 IGDCC3 CCL2 IFT81 SLC35F4 E2F7 PCDHGA8 BRAF DLG2 UPF2 DLG3 GNA12 CTNND2 SCPEP1 CHL1 VEZT ITM2A ABCB1 RNF152 PPM1E WDFY2 C7 FAP AFG2A CCR4 TCERG1 DCUN1D3 NDNF SEC63 CDC42SE2 CCDC66 PLEKHA7 JPH3 EVL ANKRD28 DLX4 NMNAT3 MC4R PRRC2A DERL1 S1PR5 PDZD8 CA7 NBPF9 PCNX2 TRIM7 FAAH2 DARS1 USP22 RFPL3 GBE1 FASLG DPYSL2 RHOT1 ZNF350 HEY2 USP25 GLYATL3 ZNF473 DNAH12 CEP126 KIAA0753 PCARE TCF4 PCDHGB7 PRKD1 KMT2D ZNF516 ING3 RHBDF2 CEACAM3 BNIP5 ZNF639 CSDE1 TRIOBP UMAD1 FOXP2 PCSK6 KIAA1217 DCAF13 C3orf52 SPON2 APMAP RANBP9 RANBP2 PCMTD1 ULK1 PRKAG3 TRAPPC13 CCDC169-SOHLH2 SLC32A1 ABI3BP LONRF2 TBL1XR1 NEDD4L KYNU TFAP2A IL12RB2 NUBPL C1orf162 DAB1 ACER2 SMIM8 RCAN1 PYHIN1 AGPAT5 FAM20C ZFR DMXL2 ROBO1 CCDC138 ZNF135 CD55 TMPO FGFR4 SLC30A8 RYR2 MORC3 LRRC47 CRISPLD1 ZNF664 CCDC190 SPNS3 THBS4 ADGRV1 SPRED1 EVI2B UBL3 ANKAR ITGB8 VGLL3 CAT MGAT4C GRAMD1C TMEM132B PIEZO2 ZRANB3 C6orf118 DDX4 PSMB1 TG RAPGEF5 ONECUT3 NECAB2 REP15 ZFYVE28 RHEB FERMT2 SPAG1 SPINK6 PICALM H4C8 GPR141 TMPRSS9 ROBO2 AGPAT4 ZNF292 AMY2B NLRC4 DTHD1 STON2 CHODL PCDHGA12 ACOD1 THSD4 MAST3 UBE2V1 NHLRC1 KAT8 ZNRF1 SULT1B1 DNAJC13 PERP SLC26A11 DPYD NEUROG3 OR5I1 KCNC3 SHROOM3 MBOAT2 LPIN1 ISG15 LMBR1 ARHGAP10 FAF1 BCL2A1 DOK6 KRTAP13-1 TRAF3 ADAMTS17 COL6A6 USP37 KCTD12 TPPP KCNIP4 SFXN1 COMMD8 MNS1 AQP3 OCIAD2 TMPRSS11E GRAMD1B PCDHGC5 TEKT3 PRKCH RBAK TERT ZNF638 ZNF184 LCK IMMP2L CYP1A1 KIAA0319L ASPA PARD6B ZNF225 SPMAP1 CHD7 ARNT2 FUT9 TAFA4 EPC2 GPR15 DOCK9 STEAP4 C8orf34 IQCF3 ANKRD31 FLT1 BRF1 CLEC2D DDX25 SPATA45 CFLAR SYCE1 IKZF3 PNISR NLRP6 HCK ZNF385D UIMC1 SPATA6L PAQR9 KIAA1328 PCDHGA5 ACER1 CSTA PCDHGC4 BTBD6 GSPT1 TTC28 NEGR1 DNAH10 AP1S3 MAPK4 KCNIP2 KLRG1 STAM OSBPL6 EIF4G3 PRKCZ PDLIM7 HDC FBXW12 CCDC59 RAB13 ACP6 ABCC4 HAUS6 IGFL3 OOEP CELSR1 TBC1D9 NAA16 ACP2 RPS2 EOMES IFTAP TMEM158 AMPD1 MYPN BRDT OR52I2 PUS7L IL6 SARDH GBP4 AMIGO2 RFC3 IFI44L CHST9 CD248 KIF13A DMRT2 SPACA3 FCGR3B EPHA4 PCBD2 CPXM1 GPSM3 BBS9 TMEM260 KLF4 SPOCK2 SLIT2 ALK VRK2 LRRC8D PRR5L NFKBIL1 FBXO11 RAD17 GALNT14 FAHD2B DAAM1 VIPR2 CTH NECAB1 TMEM17 SGMS1 UBASH3A REV1 IL2RB AP2A2 PTCH1 LMOD3 IFNG LYPD6B LSP1 CNTN4 CLEC2B USP6NL SLC12A1 DACH1 NKX1-1 C6orf141 APOL3 RPS27L CPAMD8 NUP54 DRG1 RBM33 COL4A2 MAP1LC3C CIITA ST14 LEPROT ANGPTL8 CLVS1 CRYZ PCDHGA4 LECT2 PTPRK CDC123 HELZ CASC3 CBLL1 PIGL PARD3B MTA3 RPS6KA1 NFATC2 SYNM SORBS3 ENTREP2 OR51F2 SLITRK5 FAM221A RABGGTB AKT3 GLB1L3 VPREB1 RTF2 FHIP1B GMPR MPP7 GLRA3 TMEM108 IBSP FUBP1 TTC7B DCDC1 RAB21 TBX21 MSRA PLA2R1 MRPS6 KRTAP24-1 ZNF559-ZNF177 SLC24A2 MAL OPCML ABCD2 IL10 IGFBPL1 ZNF354C ABI1 MROH8 ENAH PCDH7 FXYD1 ZRANB2
